Paper: PMC12702038
Gene lists read by software from the paper's tables and supplementary files (Rummagene). Names were converted to human gene symbols, whatever the organism studied; row order is not kept.

Column: ijmsv23p0012.nxml-Table_2-Gene
Genes (5): LOXL4, LOXL2, LOXL3, GAPDH, LOXL1
